Paper: PMC9109331
Gene lists read by software from the paper's tables and supplementary files (Rummagene). Names were converted to human gene symbols, whatever the organism studied; row order is not kept.

Column: 40164_2022_280_MOESM1_ESM.docx-0-Antigens
Caption: complete remission (HD group), as well as fourteen MDS patients (MDS group) (Additional file **1**)  Additional file 1: Table S1. BM donors. Table S2. Comparison of mutations detected by targeted bulk DNA sequencing and targeted single cell RNA sequencing. Table S3. The number of HSC- and HPC-derived clones in individual donors. Table S4. Primers. Table S5. Barcode, index and adaptor sequences. Table S6. Targeted genes in DNA sequencing
Genes (5): CD34, GYPA, ITGA2B, PTPRC, TFRC

Column: 40164_2022_280_MOESM1_ESM.docx-7-Genes
Genes (35): ABL1, ANKRD26, ARID1A, ASXL1, ASXL2, ATG2B, ATM, B2M, BCL2, BCL6, BCOR, BCORL1, BIRC3, BRAF, BRINP3, BTK, CALR, CARD11, CASP8, CBL, CCND1, CCND2, CCND3, CCR4, CD28, CD58, CD79B, CDC25C, CDKN1B, CDKN2A, CEBPA, CNOT3, CREBBP, CRLF2, CSF3R

Column: 40164_2022_280_MOESM1_ESM.docx-7-Genes_1
Genes (35): CSNK1A1, CUX1, CXCR4, DDX3X, DDX41, DIS3, DNM2, DNMT3A, DNMT3B, EED, EGR1, EP300, ETNK1, ETV6, EZH2, FAT1, FBXW7, FGFR3, FLT3, GATA1, GATA2, GATA3, GNA13, ID3, IDH1, IDH2, IKZF1, IL7R, IRF4, JAK1, JAK2, JAK3, KDM6A, KIT, TENT5C

Column: 40164_2022_280_MOESM1_ESM.docx-7-Genes_2
Genes (35): KLF2, KMT2A, KMT2D, KRAS, MAK, MAP2K1, MAPK1, MED12, MEF2B, MPL, MYC, MYD88, NF1, NOTCH1, NOTCH2, NPM1, NRAS, NT5C2, PAX5, PDGFRB, PHF6, PIGA, PLCG1, PLCG2, PPM1D, PRDM1, PRKCB, PRPS1, PTEN, PTPN11, RAD21, RBBP6, RELN, RHOA, RPL10

Column: 40164_2022_280_MOESM1_ESM.docx-7-Genes_3
Genes (32): NSD2, RUNX1, SETBP1, SETD2, SF1, SF3B1, SH2B3, SMC1A, SMC3, SPEN, SRP72, SRSF2, STAG2, STAT3, STAT5B, SUZ12, TAL1, TCF3, TERT, TET2, TNFAIP3, TNFRSF14, TP53, TPMT, TRAF3, U2AF1, USP7, WT1, XPO1, ZBTB7A, ZMYM3, ZRSR2
